Paper: PMC7553233
Source: Rummagene, which extracts columns of genes from supplementary tables. Genes are given as human symbols even where the study used another organism, and not in the table's order.

Column: main.nxml--Patient_ID
Caption: within 48 hours. From the cohort of 56 individuals recruited, 10 were healthy volunteers (**Table 1**)  . Smoking and medical history of healthy donorsHD1HD2HD3HD4HD5HD6HD7HD8HD9HD10
Genes (8): HDAC8, HDAC6, HDAC4, HDAC5, HDAC2, HDAC10, HDAC9, HDAC3
